Paper: PMC8378837
Source: Rummagene, which extracts columns of genes from supplementary tables. Genes are given as human symbols even where the study used another organism, and not in the table's order.

Column: Table_6.DOC-0-hub_gene
Caption: hub genes in PPI were intersected, and 29 disease-related hub genes were finally obtained (**Supplementary Table 6**)  Click here for additional data file
Genes (29): SRSF2, HNRNPC, MAGOHB, CPSF3, SNRPF, SRSF7, RBBP7, RBM8A, RNPS1, SNU13, ALYREF, CDK2, MAGOH, SNRPG, SRSF9, SRSF3, SNRPD3, U2AF2, UBE2N, NUP37, SRRT, SNRPE, CDC23, POLR2K, PRPF19, SRSF1, NUP107, H2AZ1, SNRPD1

Column: Table_4.DOC-0-Gene_name
Caption: nodes ≥200 and interaction network non-hub genes as a degree <200 in the PPI (**Supplementary Table 4**)  Click here for additional data file
Genes (112): H2AX, ALYREF, CCNA2, BUB1B, SNRPD3, SRSF7, RPL9, TRIM28, DHX9, EIF4A3, RPS29, SNRPD1, POMC, RPS7, HNRNPC, HDAC1, RBM8A, RPL38, RPS25, RPS28, DHX15, CCNB1, CCNF, RPA3, MAD2L1, RPS3, RPL4, RPL23, SRRT, RPL35A, NUP43, RPL32, LRR1, NUP37, RPL18A, CDK2, SNRPD2, CDC20, POLR2G, RPL23A, PLK1, RPL36, RPL27, RPL37A, EIF4E, RPL5, RPS20, H2AZ1, RPL34, SKP2, SRSF9, SNRPF, RPS8, UBE2S, RPLP0, RPL27A, TP53, PRPF19, CPSF4, MAGOH, CDK1, NUP107, RPL31, RPS23, RPL35, CDC23, RPL15, SNRPB, UBE2C, RPA2, U2AF2, RPS27, SRSF3, POLR2K, RPS6, SNU13, GTF2F2, AURKA, ANAPC10, BRCA1, SNRPE, MAGOHB, RPS21, RPS5, RPSA, RPS3A, RPL11, RPS12, POLR2D, UBE2I, RPS27A, RBBP7, RPS2, RPL10A, HSP90AA1, RPL30, RPS19, RPS13, AURKB, RPL24, RPS24, ELOC, UBE2N, CPSF3, SNRPG, RPL19, RNPS1, SRSF2, RPL13, RPL6, KIF2C, SRSF1

Column: Table_5.DOC-0-Gene
Caption: significance >0.6 and module membership >0.8 in the modules were defined as key genes (**Supplementary Table 5**)  Click here for additional data file
Genes (321): TRAIP, XRCC3, ASF1B, CDK5RAP1, L3MBTL2, EFTUD2, PUS1, RRP15, RPP30, RANBP1, INTS8, HNRNPL, ANAPC7, BMS1, PRPF19, RPF1, SSB, POLE2, ILF3, SF3B4, SSRP1, TIPIN, NSUN2, CCT7, PUM3, MLH1, TSEN15, NFYB, TSR1, TAF9, USP5, SNRPE, YARS2, POLR1C, APTX, PPM1G, PA2G4, FANCD2, CCT4, PSMD14, MZT1, MSH6, EXOSC2, E2F4, RBM8A, RNPS1, NUP205, SNRNP40, BRIX1, EIF5B, NGDN, PGAM5, PHF5A, PES1, TBCA, KHDRBS1, CMSS1, NOP9, CDC23, BUD23, CLN6, NOP14, NUP37, TCF19, RFWD3, NOP56, RHNO1, SNRPB2, EZH2, ATXN10, PRIM1, CCT2, PRPF4, NOP58, DNAJC9, PDCD2, POP1, PFDN6, SKA2, UMPS, PRMT3, KPNB1, CCT8, SUV39H1, SRSF7, MRPS27, DBF4, SF3B3, NIFK, CCT5, NR2C2AP, U2AF1, SPDL1, IPO9, NPM3, SLBP, TFDP1, RCC1L, NAA38, GMPS, SCFD2, WDR75, ZWINT, CPSF6, KATNA1, PTBP1, TTC27, CKS1B, SNRPD1, CWC27, EXOSC8, PSPC1, NSMCE2, DPH5, EMC8, RRM1, HNRNPA3, BCCIP, HNRNPR, PAICS, MRPS23, TSN, RUVBL1, TUBB, MNAT1, CHAF1A, HNRNPA2B1, CENPH, HAT1, CDK2, MCM6, BANF1, NOL11, COPS3, SKIC8, RCC1, TRMT10C, RIOK1, PSMD6, ENOPH1, USP39, XRCC6, TTI2, SF3A3, SRSF9, ALG8, U2AF2, SMARCD2, ATIC, GINS3, ERH, MRTO4, MCM7, UTP3, GEMIN2, CCT6A, GPN3, NUP88, SSBP1, SNRPF, RCC2, PSMA1, POLE3, EIF3M, PSMC1, PRIM2, PCNA, SRSF2, WBP11, FTSJ3, PPIA, EXOSC7, HMGN1, SERBP1, CDC123, TCOF1, RAN, GGCT, METTL13, DAP3, RAE1, SRRT, PRMT1, TRA2B, DPM1, SFPQ, NAP1L4, TIMELESS, MTHFD1, MAGOH, POLR2K, VRK1, KARS1, DKC1, NAT10, MCM4, CSTF3, LTV1, RAD51, PPIH, FXN, KDM1A, MTERF3, DCAF13, DNAJC2, CCAR1, CEP78, TIMM21, NUCLEOLIN, HDAC8, HNRNPM, NIT2, TRMT6, HNRNPA1, TARDBP, MIOS, RFC5, C1QBP, RMI2, BUB3, HNRNPK, SUPT16H, DPH2, PAK1IP1, ZNG1B, ACTR3B, NUDT5, SNRPA, METAP2, NUP85, CCT3, SRSF1, CCAR2, SNRPG, NUP107, UBAP2L, CKS2, FIRRM, CNOT9, FEN1, DHODH, HMGB1, LAS1L, SNRPD3, EXOSC9, MTA2, BORA, DAZAP1, UBE2N, GNL2, NIF3L1, MCM3, HAUS1, MIS18A, ALYREF, HNRNPA0, HNRNPA1L3, PTMA, ACTL6A, UTP6, CPSF3, SET, GTPBP4, NCAPD3, RAB28, HDAC2, XRCC5, YBX1, EMG1, C5orf34, POLA2, CBX3, MRPL50, ADSL, NUP35, EWSR1, SNU13, YEATS4, ILF2, GART, APEX1, LMNB1, RFT1, ANP32B, SUMO2, TUBA1B, SRSF3, RBBP7, DUT, MCM2, NPM1, ITGB3BP, NOLC1, UBE2T, ZW10, NASP, PSMD13, LSM5, H2AZ1, CENPL, NUP93, RFC4, DNAJC8, EXOSC10, SAAL1, RBM17, CHEK2, COPS4, SMPD4, UTP18, PARK7, EIF2B5, HNRNPF, FANCE, MAGOHB, GPATCH4, HNRNPC, VBP1, SAE1, CCDC43, ELAVL1

Column: Table_2.DOC-0-Gene_symbol
Caption: al., 2018. Among them, 24 m6A methylase regulators were supported by expression profile data (**Supplementary Table 2**)  Click here for additional data file
Genes (24): ALKBH5, CBLL1, METTL14, FMR1, ELAVL1, HNRNPA2B1, YTHDF2, METTL16, FTO, IGF2BP3, WTAP, IGF2BP1, RBM15, YTHDF3, YTHDF1, YTHDC1, YTHDC2, IGF2BP2, LRPPRC, RBM15B, HNRNPC, VIRMA, ZC3H13, METTL3
